Paper: PMC9954129
Gene lists read by software from the paper's tables and supplementary files (Rummagene). Names were converted to human gene symbols, whatever the organism studied; row order is not kept.

Column: cells-12-00596.nxml--Gene
Caption: SVA and LINEs and various immuno-oncogenic pathways dysregulated due to MEIs are listed in **Table 2**  List of key genes altered as a result of MEIs in 11 DLBCL cell linesNOTCH2CHN1ALKRAF1MECOMWT1RAD51BABI1AFF3LPPMETMLLT3NR4A3PDE4DIPSS18L1
Genes (15): ABI1, AFF3, ALK, CHN1, LPP, MECOM, MET, MLLT3, NOTCH2, NR4A3, PDE4DIP, RAD51B, RAF1, SS18L1, WT1
